Paper: PMC7442743 (part 2 of 3)
Gene lists read by software from the paper's tables and supplementary files (Rummagene). Names were converted to human gene symbols, whatever the organism studied; row order is not kept.

Column: NIHMS1605899-supplement-1.xlsx-ST2e_cSLE_Bcells-Unnamed_1
Genes (100): RPS25 RPL19 RPS27 MT-ND5 RPS15 RPL26 RPL34 RPL10A RPL28 RPS13 RPL37A RPL24 RPS2 RPS12 RPL21 RPS29 RPL27 RPL7 GAPDH NAP1L1 FAU RPL31 RPL23 RPL39 RPS5 RPL13 MT-ND4 RPS19 RPL14 SLC25A6 RPL10 MT-CO1 RPS20 RACK1 EEF1B2 NACA RPL38 MT-ND2 RPS10 RPS27A UBA52 RPS6 RPL27A RPS14 ACTG1 RPL13A RPL30 RPS11 RPS4X RPS3A MT-ND3 RPL41 RPL3 CD27 RPL18A RPL4 RPS23 RPL37 RPL35 RPS3 RPS16 RPS21 H3-3A RPL23A TPT1 RPL8 RPLP2 RPL18 MT-ND4L RPLP0 RPL11 RPS15A RPL15 RPL5 RPS28 RPS7 MT-CYB EIF3L TOMM7 RPLP1 RPS9 RPL29 HINT1 NOP53 MT-ND1 RPS18 EEF1A1 RPSA RPL9 RPL32 RPL7A RPS8 MT-CO2 RPS24 RPL6 MT-ATP6 RPL35A RPL22 RPL12 MT-CO3

Column: NIHMS1605899-supplement-1.xlsx-ST2e_cSLE_Bcells-Unnamed_5
Genes (96): AREG TSC22D3 BCAS2 PPP1R15A TMEM123 ITM2B YBX3 DNAJB9 ZBTB16 EPSTI1 KLF4 IFI44L TAGAP CLEC2B XAF1 PLSCR1 CD200 STK17A ISG20 CD69 DDIT3 FOSB JUNB PDE4B S100A8 CMPK2 RHOH BIRC3 KLF2 SELL IFITM3 IRF8 SESN1 USP18 CD83 PMAIP1 CIMAP1B IL6 IFRD1 PELI1 STAG3 TCL1A H1-10 HIF1A CHMP1B CCND3 IRF1 CXCR4 ZFP36 PIK3IP1 EIF1 HBB NFKBID FOS HBA2 IFITM1 DUSP1 CCR7 PLPP5 IER2 DNAJA1 IFI27 TRIM22 IFI44 ARL4A CYCS IFI6 CCSER1 ZFP36L2 FCRL1 CDKN1A HBA1 EIF2AK2 GADD45B TSPAN13 ICOSLG APLP2 PRCD JUN IL4R MAFF TUBA1A CYTIP EIF1B VPS37B SC5D BTG2 ZNF331 ELF1 TXNIP BTG1 TCOF1 YPEL5 NFKBIA H3-3B S100A9

Column: NIHMS1605899-supplement-1.xlsx-ST2e_cSLE_Bcells-Unnamed_9
Genes (85): FCER2 ABCB4 SNX22 MT-CYB FAM111B STRBP RNASE6 DERL3 CDCA7L ZCCHC18 NCK2 HVCN1 LHFPL2 SPINK2 TBXA2R NCF1 IL4R DIPK1B SGK3 YBX3 PPFIBP1 CHMP7 TSPAN13 EAF2 TNFRSF17 MEF2C ABCB1 P2RY14 BIRC3 TCL1A BTG1 VPREB3 TCTN1 ADAM28 PSMC6 FADS3 CCR7 SUGCT CHL1 HLA-DOB ZBTB16 HLA-DMB BTLA ZNF75A GPR155 FCRL1 CALHM6 BCL7A TPST1 NT5E SELL SYT17 ADK BACH2 ZDHHC19 SLC30A4 SARAF DBNDD1 APLP2 LAIR1 PLPP5 CDHR3 TAGAP CD200 SEC62 STK17A IGLL5 CHPT1 GCNT1 DDHD2 MT-ND3 SNX29 LTA4H CNTNAP2 CXCR4 COL19A1 SAV1 KCNG1 SPART SESN1 TCL1B PLEKHA1 MARCKSL1 CLMB AKAP6

Column: NIHMS1605899-supplement-1.xlsx-ST2e_cSLE_Bcells-Unnamed_13
Genes (95): RPL27A RPS27A HLA-DQB1 TNFRSF13B S100A10 KLF6 RPL35A RPS18 EEF1A1 RPL36A PTMA EZR RPS28 VIM ACTB RPS27 BLK RPS8 RPL34 RPL38 EMP3 PFN1 LSP1 LYPLAL1 LTB HSPA8 RPL21 RPL3 COCH NFKBIA FTL RPL41 BCL2A1 RPL11 H3-3B PPDPF CRIP1 RPL13A PLP2 RPS13 RPS20 EIF1 RPL4 RPS4X UBC AIM2 PKM HLA-DRA RPS3 EVI2B RPL31 RPL7 SCIMP RPL12 RPS25 HLA-A RPL14 HLA-B PABPC1 HLA-C RPL8 ITGB1 PPP1R15A COTL1 ZFP36 RPS14 CD82 RPLP2 RPL36 RPS7 SLC25A6 RPS6 HLA-E NPM1 RPL13 CD27 B2M RPS29 RPS15 RPS21 GAPDH RPLP1 RPS2 JCHAIN RPL39 RPS15A EEF2 S100A6 RPL30 RPL10 RPL23A CTSH GPR183 RPL32 POU2AF1

Column: NIHMS1605899-supplement-1.xlsx-ST2e_cSLE_Bcells-Unnamed_17
Genes (98): LTB IFIT2 TNFRSF18 KIAA0040 PSMB9 B2M CD79B EIF2AK2 BLNK STX7 PSME1 NPC2 PSME2 LGALS9 PTPN6 CD74 USP18 PLAC8 IFI44 IFITM1 CCDC191 LAT2 JUP FCRLA MYO7B DRAP1 CMPK2 HCK H2BC12 IFI6 PCDH9 MX2 PLSCR1 MS4A1 IFITM2 HLA-DRB5 IFIT1 IFIT3 LGALS3BP ACTG1 ISG15 MACROD2 TMSB10 HERC5 SPIB SUB1 PPM1K STAT2 CD79A STAT1 RPS24 LIMS2 CD9 RSAD2 CORO1A COX5A H2AC6 PARP9 GAPT SAMD9L LY6E NCF1 MX1 PTPRCAP CYB561A3 NIBAN3 MZB1 ACTB RNASE6 VPREB3 TCL1A UCP2 OAS1 LIMD2 HLA-B CARD16 CD72 IFI44L TRIM22 PPP1R14A PLD4 TMEM123 EPSTI1 IFI35 ITM2C XAF1 SOX4 ISG20 IGLL5 NT5C3A UBE2L6 BST2 SMIM14 PARP14 IRF7 CD38 NEIL1 GNG3

Column: NIHMS1605899-supplement-1.xlsx-ST2e_cSLE_Bcells-Unnamed_21
Genes (93): EMP3 CYBA TNFRSF1B MS4A1 ITGB1 OAZ1 ANXA2 GAPDH RHOA NICOL1 PTPRCAP TMSB4X ZBTB32 IFI6 SRGN CD52 HLA-DRA FCRL5 HLA-B ITGB7 ISG15 MX1 HLA-C PLEK HLA-DPA1 HLA-A IFI27 MCL1 HLA-DQB1 COTL1 LY6E SEC61B RHOB GABARAPL2 HCK THEMIS2 LSP1 ISCU IRAG2 CLIC1 B2M CD86 ZEB2 GRN HLA-DRB1 COX5B S100A4 TNFRSF13B FGR CRIP1 CFL1 SAT1 RGS2 S100A11 YWHAH CD74 MT2A PFN1 PSMB9 PPDPF CD19 ACTB CALM2 PPP1R14A ATP5F1E ATP6V0E1 CIB1 LGALS1 PSAP DAPP1 ARPC2 GPR183 HLA-DQA1 LITAF IFI44L IFITM2 ARPC1B VOPP1 SUB1 UBC MYL6 FCRL3 CD99 LY96 OST4 HLA-DPB1 TYMP S100A6 EPSTI1 HSPB1 SERF2 ACP5 SH3BGRL3

Column: NIHMS1605899-supplement-1.xlsx-ST2e_cSLE_Bcells-Unnamed_25
Genes (91): MDM4 RHOH ADAM17 FCER2 CHPT1 SKIL H1-10 LETM1 SIAH2 B4GALT1 TMED4 ADAM19 BCL11A MIDEAS FOS CTNNB1 ZFP36L2 PLPP5 ANKRD40 PIM2 IRF2BPL SAR1A UBE2W TSPYL1 APOBEC3D TNRC6B CD69 TCL1A PPP1CB JUN CBX6 TSPAN13 EIF5A WTAP IL4R RGPD5 FGD2 C16orf54 THAP5 STK17B GAN BCL7A APLP2 CXCR4 APOBEC3C BTG2 TLK1 FOXP1 IAH1 JUNB WDR74 MKNK1 SRSF6 CHP1 EXOSC6 EIF1AY FAM76A SERPINB9 NFKBIA TRA2A SET MYADM TAGAP GIGYF1 CD55 CCR7 C1orf56 RPS4Y1 BTG1 B3GNT7 ARRDC3 DDX3Y DNAJB9 DUSP1 KDM6B CNOT9 HNRNPH1 ZNF652 ICOSLG SLC30A4 KLF4 CD83 YBX3 TCOF1 CDC42 RASGEF1B R3HDM2 PPP3CA LRRC75A CDC42SE1 NFKBID

Column: NIHMS1605899-supplement-1.xlsx-ST2f_cSLE_PC-Unnamed_1
Genes (101): HBA1 CIMAP1B PATL2 FTL SHFL RABGAP1L HBB CHMP5 IFI44 S100A6 ZFP36 IFITM1 TRIB1 PSME1 TNFSF10 CARD16 OAS1 NMI IFIH1 OAS2 S100A9 EIF1AY RBX1 SAP18 S100A8 NT5C3A DYNLL1 IFITM2 COX7B SPCS2 BLOC1S2 IFNGR2 SEC61G TAP1 LGALS9 SRP14 EIF2AK2 SUB1 IFI44L LAG3 JCHAIN PHF11 ISG15 TYMP IFIT1 XAF1 COX7A2 DRAP1 LAP3 PPM1A ISG20 EPSTI1 SSR4 ERH IFI27 BST2 FAM3C PLSCR1 TMED2 NDUFA12 EAF2 PSMB9 COX5A OAZ1 PARP9 RPL36AL HBA2 HERC5 SAMD9L GYPC FCN1 XBP1 IRF7 UBE2J1 FOS PSME2 STAT1 LY6E USP18 OST4 TMEM258 PPDPF PSMA1 IFITM3 UBE2L6 IFI35 APOBEC3G RHOA JUN B2M VAMP8 HNRNPK SUMO2 IFI6 SP100 RSAD2 RPS27L UAP1 SRGN MX1 UBC

Column: NIHMS1605899-supplement-1.xlsx-ST2f_cSLE_PC-Unnamed_5
Genes (91): ARMH1 TRIM56 MT-CYB MT-ATP6 MED16 BDH1 NKTR ITGB7 MT-CO3 GOLGB1 RPL37A PRPF8 RSRP1 DLG1 NCBP3 HYOU1 PABPN1 CORO1A ERP29 GLS TMEM41B SRSF10 TLN1 MFSD12 ACIN1 ROCK1 LRIG2 ACTG1 MT-ND5 MT-CO1 TMEM168 NOP53 NUP210 RNPEPL1 BLOC1S6 NCAPG GLDC DLGAP5 PLEKHM2 EIF4B UBR3 AHCY MT-ND4 CARS2 YIF1B RIPOR2 G2E3 MT-ND2 NFATC2 ACOT8 SLC39A4 GTF2I MT-ND1 PRP4K MT-ND3 FBL RRBP1 NAP1L1 PPP1R14B TMEM200A ANKRD11 MT-CO2 CSKMT CD44 RSBN1L ARHGAP11A BLTP1 MT-ND4L ATP8A1 TRABD2A VPS51 SULT1A1 HECTD1 TPCN1 CTSH CANX CD52 RHOQ MT-ATP8 CUX1 NUF2 VCP CARD11 RABL6 RABEP1 LAMA5 EIF3L DDX39A SH3RF1 SYK ASPM

Column: NIHMS1605899-supplement-1.xlsx-ST2g_cSLE_Tcells-Unnamed_1
Genes (100): NOP53 RPL37 RPS3 RPL13A RPS29 RPL4 RPS12 RPS15A RPL30 RPL7A RPL19 MT-ND3 BTF3 RPL15 RPS23 EEF1D MT-CO3 RPL39 RPL18A RPL13 RPL36 RPS28 RPLP1 EEF1A1 RPL34 RPS24 FAU MT-ND2 RPL27 RPL26 RPL35A MT-CO1 EIF3E RPL22 RPL10 RPL7 RPS9 MT-ND1 RPS3A RPL32 RPS10 RPLP2 RPL21 RPS14 MT-CYB LDHB UBA52 RPS6 RPS20 RACK1 COX4I1 RPL14 RPL41 RPL12 RPS15 RPS13 RPS27A NAP1L1 RPL3 RPS21 RPS2 RPL10A RPL8 RPL37A RPL23A RPS5 RPL6 RPS8 RPL5 RPL31 RPL18 MT-CO2 RPS25 RPL24 RPS7 RPL28 RPL23 NACA RPL27A MT-ATP6 MT-ND4 RPL11 RPSA CD8B RPS4X UQCRB RPS11 RPL35 TPT1 NPM1 RPL9 RPL38 RPL29 RPS16 RPS18 EEF1B2 RPS27 RPLP0 PABPC1 RPS19

Column: NIHMS1605899-supplement-1.xlsx-ST2g_cSLE_Tcells-Unnamed_5
Genes (86): CDCA7L TRAT1 FCMR TMEM63A APP IFTAP AK5 COL18A1 ARRDC3 GPA33 FCGRT CLDN5 GIMAP7 LTB GNG8 ADPRM SOX4 SARDH ID3 PTGIR ANKRD55 LRRN3 TRABD2A RETREG1 ZNF467 FHIT SELL DACT1 HEMGN NUAK2 ADTRP SERPINE2 NOG PDK1 CITED4 SCAI ADGRE1 AFF3 RCN3 CD40LG SUSD3 CHI3L2 CTSL CYSLTR1 RPS13 DNTT MARCKSL1 CSGALNACT1 SLC16A10 CCR7 APBB1 IL6ST SLC8B1 ITM2A GPR160 LEF1 DGKA CELA1 MYC SATB1 CRLF3 CD4 MMP28 EDAR PTK2 GRAP CAMK4 RPL21 EPHB6 EPHX2 CHMP7 MAL FOXP1 ZNF563 ACTN1 BEX3 TMIGD2 SSBP2 PIK3IP1 TCEA3 RNF175 PLLP CFP NOSIP TSHZ2 LDLRAP1

Column: NIHMS1605899-supplement-1.xlsx-ST2g_cSLE_Tcells-Unnamed_9
Genes (96): ID2 DOK2 TPST2 TGFBR3 NKG7 APOBEC3G STOM PTMS FLNA MT2A MYO1G PLEK ZNF683 TTC38 CD52 PPP2R5C CCL5 ANXA1 APMAP ARPC2 S100A6 HLA-C MYL6 DUSP2 PATL2 HLA-DPB1 GAPDH CD63 ABI3 SAMD3 ZFP36 FCGR3A HOPX B2M MATK HLA-DPA1 ARPC5L GZMA CD99 S1PR5 CTSW IL32 KLRD1 PRF1 YWHAQ FGFBP2 LYAR LAG3 SH3BGRL3 HLA-A PYHIN1 CD74 EFHD2 C12orf75 KLRG1 PFN1 MYO1F SRGN C1orf21 RUNX3 RHOC ITGB2 HLA-DRB1 GZMM GZMH ADGRG1 GZMB CMC1 CD8A CCL4 TBX21 GNLY LGALS1 S100A4 CYBA LSP1 LY6E HCST ZEB2 CLIC1 FGR CFL1 CLIC3 HLA-B PRSS23 CHST12 IFNG PPP1CA CTSC EMP3 IFITM2 ACTB CST7 SPON2 ASCL2 FCRL6

Column: NIHMS1605899-supplement-1.xlsx-ST2g_cSLE_Tcells-Unnamed_13
Genes (95): VIM CD69 PBXIP1 LIMS1 TAGLN2 IL10RA IL32 TNFAIP3 CLIC1 CD44 CRIP2 OPTN ANXA5 HINT1 HLA-A DUSP1 TNFRSF4 PLP2 CD52 MYL12A PTGER2 GATA3 CALM1 MYL6 S100A11 S100A4 FTH1 S100A10 CORO1B TNFRSF18 BIRC3 MAF S100A6 TIMP1 CCR6 ITGB1 LDHA ACTB GAPDH EMP3 TIGIT TXN ARID5B TMEM156 ANXA2 SAMSN1 B2M JUN AQP3 UBC EVI2B LGALS1 PFN1 FOS CTSH TRADD RORA IL7R LMNA RGCC FXYD5 ANXA1 EZR TRAT1 ALOX5AP USP10 TTC39C CAPG LTB RNASET2 IL2RG GPR183 CRIP1 JUNB CD99 ARPC1B NFKBIA CD4 LGALS3 SH3BGRL3 TMSB4X GSTK1 RILPL2 CD82 COTL1 KLRB1 CD40LG NPDC1 KLF6 AHNAK PPP1R15A SRGN ZFP36 EIF1 YWHAH

Column: NIHMS1605899-supplement-1.xlsx-ST2g_cSLE_Tcells-Unnamed_17
Genes (98): PARP14 LAP3 HELZ2 DDX60 OAS1 BST2 IFI44L IRF7 CST3 SP110 HBA2 CD164 EIF2AK2 GPR155 PARP10 ZBP1 IFI27 AIF1 TREX1 ISG15 SPATS2L SHFL HSH2D S100A9 MX1 OAS2 MNDA LGALS9 PPM1K CIMAP1B ISG20 CMPK2 HERC5 CISH TRIM22 IFI6 EPSTI1 PNPT1 IFI44 USP18 CCR7 DDX60L CHMP5 OAS3 PARP9 TXNIP RSAD2 S100A12 MT2A VCAN LGALS3BP LAMP3 HERC6 UBE2L6 IFITM3 BCL2 RIGI SCGB3A1 IFIT1 IGLL5 STAT1 XAF1 PGAP1 IFITM1 LYZ IFIT2 TMEM123 IFI35 TNFSF10 ADAR SP100 HES4 SELL PHF11 GIMAP7 IFIT3 SAMD9 SERPINA1 LY6E HBB FCN1 IFIT5 IFI16 SAMD9L MYC MX2 JCHAIN ADTRP LTB PIM2 IRF9 GBP1 S100A8 PIK3IP1 PLSCR1 STAT2 TYMP NT5C3A

Column: NIHMS1605899-supplement-1.xlsx-ST2g_cSLE_Tcells-Unnamed_21
Genes (99): TNFAIP3 CTSA S100A4 CST7 CKLF REL PTGER2 FOS NFKBIA TGFB1 SLC4A10 CD99 RRAS2 PFN1 IER2 TUBA4A ZBTB16 HLA-B MT-CO1 ANXA1 EIF4A1 RGS2 PPP2R5C MYBL1 HCST PIK3R1 GZMK DUSP1 GTF3C1 SH3BGRL3 IFRD1 MYO1F LITAF EZR DDIT4 CXCR4 MATK FOSB DUSP2 ARL4C GADD45B SRSF7 H3-3B ZNF683 NR4A2 TENT5C RUNX3 NKG7 XCL1 STOM IL2RB FOSL2 CEBPD GNLY KLRD1 CCL5 BTG2 CXXC5 CSRNP1 FAM43A HOPX UBC ZFP36 KLRG1 JUNB ALOX5AP IL18RAP BHLHE40 ID2 GUK1 TLE1 ID1 SRGN MAFF CTSW CPNE2 CD74 MAP3K8 JUN ZFP36L2 MT-CYB LYAR KLRB1 B2M IL32 CLIC1 PMAIP1 HLA-A HLA-C GZMA CD63 CYBA ZNF331 CMC1 CD69 NCR3 GPR65 MT-ND2 UBB

Column: NIHMS1605899-supplement-1.xlsx-ST2h_cSLE_NK-Unnamed_1
Genes (95): ZFYVE28 GZMM HOPX CYBRD1 ABHD17A TTC38 MT-CO1 DAB2 PLEKHG3 CCL4 S100A4 CEP78 SYNE2 CD6 FEZ1 CD99 PCDH1 ZNF595 FGFBP2 PRSS23 LYAR CHST2 CCL5 EFHD2 MT-CO2 PITPNC1 DUSP14 PTGDS TGFB1 ADGRG1 LGR6 PYHIN1 GZMA GZMH FCGR3B GZMB FCRL6 PPP2R5C CYTL1 CAPN5 BOK MTSS1 DTHD1 CXCR2 LAPTM5 HES6 SPON2 BIN2 RPS4Y1 PPM1L AK5 ESR2 TLE4 TIMP1 CMKLR1 S100B KIR3DL1 COL6A2 MT-ATP6 MT-CYB FCGR3A TKTL1 SIGLEC7 TBC1D30 MYOM2 SLC25A4 RBFOX3 COL13A1 APMAP TLE5 PRF1 AKR1C3 GTF3C1 KLF3 JUNB CST7 YPEL3 CD160 MARCKSL1 PDZD4 PCSK5 KIFC3 KIR3DL2 DRC2 ALOX5AP ADRB2 LBH LCK CD247 RASSF4 LITAF NKG7 CLIC3 CPQ C1orf21

Column: NIHMS1605899-supplement-1.xlsx-ST2h_cSLE_NK-Unnamed_5
Genes (100): GPR183 RPL28 RPS21 RPL37 PABPC1 CMC1 RPS15 RPL3 RPLP2 ZFP36L2 RPL10A RPS29 RPL29 RPL22 RPS27 RPL27A RPL41 RPL13A RPS3 RPS18 RPL18 RPLP1 RPL35A EEF1A1 SPTSSB RPL24 RPL5 RPL11 RPL27 RPL13 SELL CD44 XCL1 RPS14 RPS5 LTB RPL14 TPT1 RPL36 RPS4X EEF1B2 CAPG RPL4 RPL23 RPS2 RPL37A RPL15 GZMK FAU RPL26 RPS27A TCF7 RPL38 XCL2 RPL7A RPS8 RPS16 MT-ND2 RPL6 FOS RPL9 RPL35 MT-ND1 NFKBIA RPL12 RPL18A RPL30 RPL19 COTL1 RPL32 RPS23 DUSP2 RPL7 RPS15A RPS9 RPS25 RPS6 RPL31 CD2 RPS3A RPL36A RPSA RACK1 NOP53 RPL10 RPL8 RPL21 RPS24 RPS28 RPL34 RPL23A RPS7 IL7R RPS13 RPS19 RPLP0 RPS10 RPL39 MAFF RPS12

Column: NIHMS1605899-supplement-1.xlsx-ST2h_cSLE_NK-Unnamed_9
Genes (99): HLA-DPB1 B2M S100A8 MX2 SERF2 IFIT3 FCER1G USP18 LGALS1 TMSB10 IFI44 TXNIP STAT1 S100A6 S100A4 PLSCR1 PRF1 IFI16 GZMA LGALS9 HAVCR2 CCL3 LAIR2 SHISA5 XAF1 BAX PARP9 SAMD9L HLA-C IFI44L HBB GZMB IFI6 HLA-B IFITM1 ASCL2 MX1 TYMP H2BC12 CARD16 PSMB8 IFI27 PLAC8 ADAR MT2A TAP1 LY6E SCP2 S100A11 IFITM3 PSMB9 SPON2 KLRD1 ARPC2 GZMH TMSB4X S1PR5 CD53 IRF7 RSAD2 S100A9 SP100 ISG15 ISG20 CX3CR1 EIF2AK2 SRGN HLA-A OAS2 MYL6 FCGR3A CMPK2 MYL12A SAMD9 CD38 EPSTI1 ANXA2 ARPC3 UBE2L6 PLAAT4 SUB1 PSME2 IGFBP7 CD247 ABI3 OASL IFI35 SH3BGRL3 CST7 HBA2 IFIT1 IFITM2 OAS1 NKG7 CYBA PTPRCAP BST2 TRIM22 ALOX5AP

Column: NIHMS1605899-supplement-1.xlsx-ST2h_cSLE_NK-Unnamed_13
Genes (100): NUCB2 ATP5MF SNRPB STMN1 H3-3A H2AZ2 TYMS RPA3 ERH ENO1 S100A10 GSTP1 HMGB1 PSMA7 SMC4 PTMA HMGN2 COX6C HNRNPA2B1 MKI67 RPLP0 PSMB9 ATP5MG SLC25A5 HNRNPA1 CALM2 OAZ1 MYL6 MT2A TUBA1B IDH2 DEK HSP90AA1 CORO1A HMGB2 CFL1 GAPDH BIRC5 CALM3 UBB HINT1 SRSF3 COX8A HNRNPF MZT2B HNRNPA3 COX6A1 MCM7 ALDOA TMSB10 RPSA PPDPF NUCKS1 PCLAF PFN1 TPI1 ARHGDIB VIM RRM2 ACTB CBX3 CARHSP1 SRP14 LDHA ZWINT NASP NUDT1 DNAJC9 RPLP1 LGALS1 PCNA SUMO2 DUT DBI B2M YBX1 PSMA4 PPIA CENPM GZMA SERF2 H2AZ1 HMGN1 CALM1 LSM3 COX5A MACROH2A1 CRIP1 PSME2 RAN CKS1B SIVA1 SLBP RANBP1 ANP32B CHCHD2 TMSB4X TK1 TUBB SNRPF

Column: NIHMS1605899-supplement-1.xlsx-ST3a_caSLE_clusters-Supplementary_Table_3a_Top_100_Differentially_Expressed_Genes_DEGs_in_each_cluster_n_21_within_caSLE_dataset
Genes (95): RPS6 RPL18 RPL36 RPS18 NPM1 NOP53 RPS10 ITM2A RPL14 OXNAD1 RPL10A RPS29 LCK RPL11 RPL9 CCR7 EEF2 LDHB RPL22 IL7R RPL32 EEF1A1 RPL10 CD3D RPL5 LEF1 RPL31 CD6 RCAN3 RPL13A EIF3E RPS27 ADTRP RPL34 MAL FHIT RPS3A RPS8 LAT TRAF3IP3 RPL35A RPSA OCIAD2 RPL38 RPS12 RPS13 RPS25 TCF7 RPL18A PIK3IP1 RPS15A RPL3 RPL19 CD40LG LTB NOSIP PABPC1 RPS27A CAMK4 TOMM7 EEF1B2 RPS20 RPS4X LEPROTL1 GIMAP7 LBH RPL24 FOXP1 TXNIP RPL39 RPL4 TRABD2A LDLRAP1 RPS28 CD3G CD27 RPS14 SATB1 RPL7 RPS2 CD3E RPL21 RPS21 RPL13 RPS3 RPL30 RPS23 ST13 SARAF RPS5 TLE5 RPLP2 RGS10 GYPC RPL6

Column: NIHMS1605899-supplement-1.xlsx-ST3a_caSLE_clusters-Unnamed_2
Genes (96): PIK3IP1 RPL10 RPL22 RPS6 RPL7A RPL26 RPL35 RPS29 CD3D RPL12 RPS9 RPL19 RPS23 RPS19 RPL27 EEF1D RPS25 LDHB RPL29 RPSA SARAF RPL37 CCR7 NOP53 RPL34 RPS21 RPL31 RPS27 RPL11 RPS7 RPLP1 RPL35A RPL39 RPS27A NACA RPS13 RPL4 RPL32 RPL30 RPL7 RPS20 RPL10A TPT1 RPS3 NOSIP RPL5 CD8B RPL18 CD8A RPLP2 EIF3E RPL38 IL7R RPL36A EEF1A1 RPS24 RPL18A RPL9 RPS10 PABPC1 BTF3 RPL14 RPL6 RPL13 CD3E RACK1 RPS5 RPL24 RPL21 LEPROTL1 RPS4X RPS12 RPS14 RPS15A RPS2 RPL15 RPS3A RPS18 RPL13A RPS28 RPL36 FAU RPL23A RPLP0 RPS8 RPL27A EEF1B2 RPL28 RPL3 RPL23 EEF2 RPL41 HNRNPA1 RPL8 RPS15 NPM1

Column: NIHMS1605899-supplement-1.xlsx-ST3a_caSLE_clusters-Unnamed_4
Genes (98): CHST12 GUK1 IFNG FCGR3A PPP1R18 RORA GNLY TPST2 GZMK DUSP2 LAG3 HLA-B LY6E MT2A PFN1 BIN2 PPP1CA GZMH B2M APMAP FYN KLRG1 CTSC ITGB1 PRKCH IL32 SRSF7 RAP1B PAXX CD2 CD3E FGFBP2 CD8A ANXA6 LITAF MYL12A GZMM PATL2 S100A4 HLA-A PLAAT4 CTSW FCRL6 SYNE2 CMC1 ARPC5L HLA-C NHERF1 FLNA PPP2R5C RUNX3 ABHD17A LYAR CCL4 LAT CLIC1 TBX21 UBB GZMA C1orf21 CFL1 IFITM2 SH3BGRL3 ITGB2 KLRD1 LSP1 PTPRCAP ARPC2 ID2 PYHIN1 ADGRG1 CD52 PTPN7 HOPX MYO1F CLEC2B HLA-DPB1 GZMB DOK2 LCK TUBA4A SPON2 CST7 C12orf75 ANXA1 CD8B UBC PTPRC ZNF683 YWHAQ MATK SAMD3 HCST PRF1 CD3G MYL12B CD3D IDH2

Column: NIHMS1605899-supplement-1.xlsx-ST3a_caSLE_clusters-Unnamed_6
Genes (98): CST3 HLA-DRB1 CXCL8 APLP2 SRGN LY6E FCER1G ATP5MJ CLEC7A AIF1 TALDO1 PSAP ACTB SH3BGRL3 CD68 IFITM3 CARD16 S100A8 MT-CO1 MCL1 LGALS1 LGALS2 CEBPB S100A9 VSIR SPI1 CFD HLA-DRA ELOB OAZ1 S100A11 GAPDH H3-3A SERF2 AP2S1 C1orf162 CTSS S100A6 FCGRT MNDA FTL S100A10 NPC2 CFP GPX1 STXBP2 CYBA RNF130 ATP6V0B KLF4 VCAN FKBP1A MPEG1 VIM NCF1 LY96 ISG15 FTH1 CSTA CD14 NAMPT IFI6 LYZ DUSP1 TIMP1 TKT CAPG RNASE6 PYCARD COTL1 S100A12 ANXA2 LGALS3 TYMP RGS2 RAC1 TYROBP ANXA1 AP1S2 CD36 CLEC12A ASAH1 SERPINA1 CALM2 BLVRB S100A4 RHOA CYBB GSTP1 SAT1 CTSD FGL2 TNFSF13B FCN1 GRN LST1 FOS TSPO

Column: NIHMS1605899-supplement-1.xlsx-ST3a_caSLE_clusters-Unnamed_8
Genes (98): EIF3E MT-CO3 RPL13A RPL31 SARAF RPS8 RPL29 RPS24 MT-CYB RPL8 UBA52 RPS20 RPS6 RPL38 RPS14 TPT1 RPS15 RPL37 RPS27 NOP53 RPL26 LTB RPS27A RPL39 RPS19 RPL23A RPS21 RPL15 RPLP2 RPL24 RPL18 TCF7 RPS3A LDHB RPS18 RPS3 MT-ATP6 RPL11 RPS5 RPL23 RPL9 RPL28 TOMM7 MT-ND3 PIK3IP1 RPS13 RPL34 RPL21 CD3D C12orf57 RPL6 IL7R RPL27 NAP1L1 NOSIP NPM1 RPL10 RPS29 RACK1 RPS7 EEF1B2 CD3E RPS23 RPL27A RPLP0 MT-ND2 RPL7 NACA RPL5 RPL4 RPL32 RPL18A EEF1A1 RPS10 RPS11 RPL22 RPL35 RPL13 RPS9 RPLP1 RPS15A RPS12 RPL3 RPL12 RPS25 RPS28 RPL19 RPS2 RPL7A RPL30 RPL14 FAU RPL10A RPSA RPL35A RPL41 RPL36 RPS4X

Column: NIHMS1605899-supplement-1.xlsx-ST3a_caSLE_clusters-Unnamed_10
Genes (100): RPL32 RPS10 CRIP1 TNFAIP3 RPL30 RPS18 RPL36 RPS27A RPS29 EEF2 RACK1 RPL3 RPL9 CD52 S100A4 TOMM7 RPLP1 TLE5 GSTK1 RPS28 RPS12 ZFP36L2 KLRB1 FXYD5 RORA RPL12 RPL37 CD69 RPL14 RPS27 RPSA RPL36A RPS19 NPM1 RPL27A RPL39 RPL4 VIM RPL31 RPL10 HNRNPA1 CD3D RPL8 RPL17 RPL35 RPL34 RPLP2 RPS8 ITGB1 RPL41 IL32 HSPA8 RPS3A HINT1 NOP53 LDHB LTB RPL6 AQP3 B2M RPL5 RPS4X EEF1A1 ANXA1 RPL27 RPS20 RPLP0 RPL10A IL7R CD3E RPS3 RPL7 RPS15A PABPC1 RPL18A KLF6 RPL11 RPL36AL RPL7A RPL21 RPS2 RPS25 RPS6 TPT1 RPL26 RPS7 RPL38 RPS21 RPL19 RPL35A RPL23A RPS15 RPL18 CD2 RPS14 RPL13A RPL15 JUNB RPL13 RGCC

Column: NIHMS1605899-supplement-1.xlsx-ST3a_caSLE_clusters-Unnamed_12
Genes (98): S100A12 MT-CO3 HLA-DRB1 DUSP6 GPX1 VSIR JUND TYMP LYZ CD44 CTSD AP1S2 KLF4 ASAH1 FGL2 SH3BGRL3 ANXA2 GRN NPC2 TKT SERPINA1 CD36 CYBB FCER1G MCL1 CFP MPEG1 MNDA FTL OAZ1 RGS2 SPI1 S100A8 NAMPT BLVRB RAC1 LAMTOR4 MT-CO2 MT-ND3 LGALS1 ELOB CSF3R S100A9 FOSB LST1 CTSS GSTP1 COTL1 FOS CXCL8 S100A11 AIF1 CEBPD CD14 ATP5MJ CST3 SAT1 AP2S1 FTH1 TYROBP ANXA1 HLA-DRA FKBP1A H3-3A CSTA STXBP2 CFD PSAP NFKBIA FCN1 CEBPB S100A10 GAPDH G0S2 CLEC7A RNF130 SRGN CD74 ACTB CYBA S100A4 IL1B FCGRT VIM SOD2 TSPO LGALS2 S100A6 PTPRE CD68 VCAN MT-CO1 IER3 PLAUR LGALS3 TNFSF13B PYCARD APLP2

Column: NIHMS1605899-supplement-1.xlsx-ST3a_caSLE_clusters-Unnamed_14
Genes (93): HLA-DRB1 CD37 TAGAP NIBAN3 TPD52 YBX3 FCRL1 DUSP1 PDLIM1 HHEX JUN CD19 MZB1 STX7 TCL1A BCL7A TMEM156 GAPT CXXC5 LAPTM5 POU2F2 CALHM6 BTG1 SPIB RALGPS2 HLA-DPA1 TSC22D3 CD40 HLA-DRB5 CD52 CD22 PNOC FCER2 RPS11 PHACTR1 CDCA7L CD72 HLA-DQB1 POLD4 HLA-DMA GNG7 TCOF1 NFKBID HLA-DOB ORAI2 HLA-DRA P2RX5 LY86 IRF8 EZR CXCR5 TSPAN13 FCRLA BCL11A NCF1 IL4R LAT2 HLA-DQA1 ARHGAP24 SNX2 PKIG SWAP70 CXCR4 ISG20 LTB CD69 CYB561A3 SMIM14 HLA-DMB PLPP5 AFF3 ZCCHC7 BLNK CD79A BTK PTPRCAP MEF2C BLK IGLL5 CD74 BANK1 EAF2 VPREB3 HVCN1 HERPUD1 CD79B HLA-DPB1 FCMR RCSD1 BIRC3 MS4A1 SNX3 ADAM28

Column: NIHMS1605899-supplement-1.xlsx-ST3a_caSLE_clusters-Unnamed_16
Genes (98): NHERF1 UBB B2M CD247 PLEK SAMD3 CYRIB ARPC5L PYHIN1 LAIR2 PPP1CA CTSD HLA-C APMAP KLRD1 PLAC8 CTSC FCER1G SPN TYROBP PFN1 MYL12A GZMM NCR3 MATK LITAF ALOX5AP ABHD17A KLRC1 NDUFB2 ADGRG1 MYOM2 PRSS23 JAK1 SPON2 RAP1B GZMA MYO1F C1orf21 CST7 AKR1C3 GZMH C12orf75 CFL1 PRKCH FCRL6 PPP1R18 HLA-A GZMB IFITM1 TBX21 FCGR3A CCL4 CTSW CMC1 PRF1 GNLY ID2 TTC38 ARL4C IL2RB CD63 IGFBP7 EFHD2 CLIC1 CHST2 FGR XCL2 TPST2 PLAAT4 ARPC2 DBI ZAP70 HLA-B HCST RAC2 CCL3 SRGN FGFBP2 DOK2 KLRB1 HOPX CHST12 GNG2 PTPRCAP PDIA3 DHRS7 CALR CD160 BIN2 IFITM2 CLIC3 ITGB2 PTGDR CD300A CCND3 KLRF1 CYBA

Column: NIHMS1605899-supplement-1.xlsx-ST3a_caSLE_clusters-Unnamed_18
Genes (98): RGS1 CD3D ARL6IP5 CD3G ICA1 HLA-A ITGB1 MAL TIGIT RTKN2 CD27 ACAP1 RHOH LEPROTL1 SOD1 KLRB1 IL10RA IL32 KLF6 CORO1B PTPRCAP CD69 LY6E OCIAD2 LAT DNAJB1 OPTN CD5 NSD3 BIRC3 RPS26 RNASET2 TLE5 RPS29 CLDND1 B2M ZFP36L2 RPL36 TRAF3IP3 PIM2 TNFRSF4 ARHGAP15 GPR183 EZR GATA3 CD40LG HSPA8 TNFRSF25 TSC22D3 JUNB EIF4A2 LTB FLT3LG PIK3IP1 LEF1 ISG15 SARAF ANKRD12 AQP3 ISG20 CDC25B MYL12A IFITM1 IFI27 LDHB JUN PPP2R5C IL7R IFI44L ARID5B UBC TAGAP PLP2 RCAN3 ICOS RORA CD3E CD52 GIMAP7 MX1 LIMS1 SYNE2 TNFAIP8 TMSB4X PBXIP1 PIK3R1 LCK TMEM123 ITM2A GSTK1 FXYD5 TRADD CD6 ALOX5AP CRIP1 CD2 CYLD ETS1

Column: NIHMS1605899-supplement-1.xlsx-ST3a_caSLE_clusters-Unnamed_20
Genes (99): CD2 DNAJB1 ZFP36 SYNE2 CTSW MYO1F IER2 HLA-B GUK1 DDIT4 UBC GZMM SH2D1A RPL3 EIF1 HSPA8 PAXX GADD45B CD69 MATK SRSF7 B2M ZNF331 MT-ND1 C12orf75 FOS CREM RPL23A FKBP11 RORA CD3G IFRD1 HLA-C TSPYL2 HLA-A LITAF PMAIP1 CD8A ZFP36L2 CNN2 CSRNP1 NFKBIA BTG2 ACAP1 CD3E SRSF2 PIK3R1 IL7R LYAR MT-ND2 PRKCH RPS3 FYN S100A4 NR4A2 KLRG1 NCR3 PTPRCAP MT-CYB EZR MT-CO3 GZMK STK17A LTB SUN2 KLRB1 LCK ID2 ARL4C DUSP1 H3-3B BTG1 TC2N MT-ND5 IL32 EML4 CMC1 CD8B CD27 JUN CXCR4 RUNX3 GYPC CD3D CST7 GTF3A HCST PPP2R5C GZMA TENT5C SAMD3 TNFAIP3 DUSP2 HSPA5 HOPX JUNB UBB CD52 TUBA4A

Column: NIHMS1605899-supplement-1.xlsx-ST3a_caSLE_clusters-Unnamed_22
Genes (95): HERC6 IRF7 RGS10 IFI6 CCR7 RPL14 RPL28 PARP9 BCL2 LDLRAP1 LY6E MYC MX1 TCF7 RPL36A TRABD2A BST2 LDHB IFITM1 RPL30 IFIT1 IFI16 STAT1 TRAF3IP3 SARAF PIM2 RPSA LEF1 XAF1 LTB ACAP1 NOSIP CMPK2 RPL32 GIMAP7 IFI44 SATB1 NPM1 IL7R RPS12 USP18 HSPA8 ISG15 RPS25 LGALS3BP LCK EPSTI1 RPL35A RSAD2 CCND3 RPL31 EIF4A2 NDFIP1 ISG20 MT2A PIK3IP1 IFI44L PIM1 PNISR IFIT3 RPLP0 CD27 RPL36 EIF2AK2 GIMAP1 DENND2D RPS26 ITM2A TXNIP BTG1 SP100 MX2 CAMK4 OAS1 SP110 RPS29 LEPROTL1 IFI27 SHFL FHIT TMEM123 RPL12 RCAN3 NT5C3A HERC5 CD3G OXNAD1 EIF3E CD3D RPSA2 RPS15 OCIAD2 MAL CD3E RPL13

Column: NIHMS1605899-supplement-1.xlsx-ST3a_caSLE_clusters-Unnamed_24
Genes (93): P2RX5 RPS21 HLA-DRA CD37 CD19 CD82 RPL7A ARHGAP24 CXXC5 SEL1L3 LAPTM5 RPL13A POU2F2 RPS11 CD79B HLA-DOB RNASET2 HLA-DPA1 RPS7 MT-CO1 TCF4 RALGPS2 CD74 CD22 OAZ1 RPS23 RPS5 RPL8 HLA-DRB1 RPL27A SNX3 IGLL5 HERPUD1 HLA-DPB1 PPP1R15A RPLP1 SYNGR2 BANK1 TPD52 EZR FCRLA IRF8 RPL19 GPR183 PTMA EEF2 RPL12 RPLP2 PDLIM1 MS4A1 TSC22D3 CHCHD10 FAU HLA-DMA PPP1R14A SPIB ADAM28 RPL39 SMIM14 HLA-DRB5 RPS18 CD52 TNFRSF13B LTB UBC HLA-DQA1 CD79A SMARCB1 NFKBID ORAI2 RPS20 RPS27 VPREB3 GNG7 RPL18A LY86 SNX2 RPL18 IFT57 RPS29 RPL23A RPL41 PTPRCAP HLA-DQB1 RPL11 RPS8 HLA-DMB EVI2B POU2AF1 ARPC3 CYB561A3 BLK MEF2C

Column: NIHMS1605899-supplement-1.xlsx-ST3a_caSLE_clusters-Unnamed_26
Genes (98): CD68 COX6B1 SRGN SPI1 FKBP1A ALDOA TSPO ARPC3 GMFG PYCARD FGR SAT1 ARPC5 BID AIF1 TYMP ARPC1B LGALS1 LRRC25 S100A11 LY6E PSAP FTH1 ACTB ATP5F1E ARPC2 CALM2 MS4A7 FCER1G B2M FCN1 MYL6 CARD16 SERPINA1 LST1 HLA-DRB1 H3-3A HSBP1 SH3BGRL3 CYBA PILRA TNFRSF1B RHOG RPS19 S100A6 HES4 C5AR1 CST3 TYROBP CLEC7A CFL1 S100A4 ASAH1 YBX1 STXBP2 IFITM2 PFN1 NPC2 RHOA CSTB CFP CALHM6 HLA-DRA TMSB10 NAP1L1 CEBPB C1orf162 BLOC1S1 OAZ1 LYN ANXA5 CD74 DRAP1 HLA-DPB1 HCK DUSP1 CORO1A FTL TIMP1 CTSS CASP1 IFITM3 VSIR BRI3 RNASET2 COTL1 CFD SERF2 LILRB2 FCGR3A PRELID1 TKT TMSB4X HLA-DPA1 VASP EMP3 GNG5 ANXA2

Column: NIHMS1605899-supplement-1.xlsx-ST3a_caSLE_clusters-Unnamed_28
Genes (97): RPS6 TNRC6B EEF2 RCAN3 RPS5 RPL4 RPL23A RPL10 RPL39 LDHB RPLP0 RPL5 RPL27A RPS3 FHIT RPS15A RPS12 PABPC1 EIF2S3 EEF1B2 RPL31 RPS21 RPL35A RPL18 MDM4 NPM1 RPS25 RPS27A RPL18A RPS26 RPS2 RPL13 RPS3A RPL17 TCF7 RPS20 RPL11 RPL36A FOXP1 RPS14 RPL3 RPSA RPL10A RPL22 EIF3E RPL9 TLE5 HNRNPH1 PIM2 GIMAP7 RPL6 C1orf56 RPL7 RPL30 RPS28 RPL38 LEF1 CD3E RPLP2 RPL19 CCR7 RPS10 TSPYL1 TOMM7 RPL14 RPS4X RPL32 EEF1A1 CDC42 RPL34 C16orf54 ITM2A CD27 RPL21 NOSIP RPS23 RPL13A RPS7 NOP53 CDC42SE1 CD3G PIK3IP1 RPS8 SARAF CD3D IL7R RPL36 MAL RPS18 LEPROTL1 LTB RPS29 RPS27 CAMK4 SET LCK RPS13

Column: NIHMS1605899-supplement-1.xlsx-ST3a_caSLE_clusters-Unnamed_30
Genes (96): RPL32 RPL36A RPL31 SARAF RPL41 RPL35 RPL18 HBA2 IL7R NOP53 RPL35A RPL4 RPS24 RPS3 TPT1 CD3E RPL24 RPL29 CD3D RPS13 RPL26 TOMM7 RPLP1 RPS12 RPL11 RPL5 RPL12 RPS5 RPL13 RPL10 RPLP2 RPSA RPL39 LEPROTL1 RPL28 RPL3 RPL23A RPS8 RPS14 NPM1 RPL7 RPS20 RPS27A RPL17 RPS4X RPL9 RPS23 RPL19 RPS19 RPL34 RPS2 NACA RPL8 RPL38 RPL15 RPL21 RPSA2 RPL27 RPS15A RPL27A RPS28 PIK3IP1 RPL7A EEF1A1 RPS25 FAU RPL6 RACK1 RPS21 RPS29 LDHB EEF1B2 RPL13A RPS7 RPL30 RPS15 RPL18A LTB RPS3A PIM1 RPLP0 RPS18 TXNIP EIF3E RPS27 NOSIP RPS10 RPL23 RPL36 HBA1 RPL22 RPL14 RPL10A RPL37 RPS6 MAL

Column: NIHMS1605899-supplement-1.xlsx-ST3a_caSLE_clusters-Unnamed_32
Genes (97): CMC1 FCER1G GSN SPTSSB CLIC1 SAMD3 GZMB CD63 ITGB2 HCST IFITM1 LITAF TGFB1 NFKBIA KLRB1 CLIC3 IGFBP7 PTPRCAP ARL4C BHLHE40 IL2RB SRGN PFN1 EFHD2 TYROBP IFITM2 GATA3 PRF1 MATK CDKN2D FOS STK17A PAXX ARPC5L MAP3K8 ABHD17A HSH2D IER2 TNFRSF18 SRSF2 LY6E ZFP36 HLA-C GNLY PLAC8 GZMA GZMM TPST2 MYO1F IFRD1 XCL2 PTGDR IFITM3 CD160 IRF1 HLA-A C12orf75 RUNX3 KLRC1 CAPN12 CXXC5 PTPN7 CD2 KLRF1 CD300A BIN2 EIF3G UBB NCR3 XBP1 RBM39 IL18RAP H3-3B RAC2 HOPX ZFP36L2 B2M TAGLN2 TPI1 NR4A2 CTSW ID2 CST7 KLRD1 GZMK KLRC2 RAP1B JAK1 APMAP CHST12 HLA-B DUSP2 XCL1 BST2 B3GNT7 ARF6 CD247

Column: NIHMS1605899-supplement-1.xlsx-ST3a_caSLE_clusters-Unnamed_34
Genes (97): TUBA4A ARPC5 S100A9 NCOA4 RGS18 SH3BGRL3 PPBP TALDO1 VCL SERPINB1 TIMP1 DYNLL1 MYL12A H3-3A TPM4 COTL1 RAP1B FERMT3 SRGN LAMTOR1 MT-ND1 MAP3K7CL PRDX6 LIMS1 ACRBP MMD S100A8 OST4 ITGA2B TMSB4X TAGLN2 RAC1 PSAP GAPDH FKBP1A ACTB H2AC6 RSU1 ARPC1B RGS10 SOD2 TYROBP FTH1 OAZ1 RNF11 CSTA SAT1 PF4 ASAH1 GPX1 CAVIN2 GPX4 H2BC12 CTSA CMTM5 TREML1 NRGN MAX GSTO1 RUFY1 NT5C3A UQCRH CST3 STXBP2 MYL6 MYL9 MPP1 F13A1 TSC22D1 FTL AP1S2 MPIG6B ALDOA GP9 YWHAH CALM3 TUBB1 PTCRA CLU TLN1 GRAP2 SNCA FCER1G NAP1L1 CAPZA2 PKM AIF1 LYZ MTPN LST1 PGRMC1 MT-ATP6 ITM2B SERF2 SPARC GNG11 BEX3

Column: NIHMS1605899-supplement-1.xlsx-ST3a_caSLE_clusters-Unnamed_36
Genes (100): JAML ZFP36 CD74 PPIA YBX1 MT-CO1 LGALS2 SLC25A6 GSTP1 LSP1 SERF2 HLA-DPA1 CPVL RPLP1 ATP5F1E CALM2 LST1 RPL26 LYZ TSPO S100A6 OAZ1 ARPC1B TPI1 CLIC1 TMSB4X MYL6 EIF4A1 RNF130 HLA-DPB1 MT-CYB EIF1 RPS24 AP2S1 HLA-DMB TYROBP CFL1 PFN1 CST3 COTL1 RPL8 PRELID1 CFP BTF3 COX4I1 SPI1 ITGB2 GAPDH GRN S100A11 MACROH2A1 CYBA SAMHD1 S100A10 RPS13 AP1S2 HLA-DMA LGALS1 KLF4 ANXA5 FCER1G RPL15 RPS15 H3-3A C1orf162 VIM PABPC1 UBA52 ARPC3 MT-CO2 HLA-DRB1 FKBP1A CTSH FTH1 ARPC2 MT-CO3 ANXA2 RAC1 S100A4 ATP5MG TMSB10 ACTG1 H3-3B GPX1 FCER1A HLA-DRA RPS11 HLA-DQA1 SH3BGRL3 HLA-DQB1 SRGN ACTB CEBPD RPL35 AIF1 RPS9 FCGRT RPS2 CSTB ATP5MC2

Column: NIHMS1605899-supplement-1.xlsx-ST3a_caSLE_clusters-Unnamed_38
Genes (100): TUBA1B MAPKAPK2 GPR183 IRF7 PSAP APP HERPUD1 ERP29 HLA-DRB1 STMN1 RNASET2 SEC61B SSR4 SMPD3 TSPAN13 CST3 TRAF4 SRP14 GRN HLA-DPA1 C12orf75 RPLP0 CFL1 HINT1 FKBP2 ITM2C ARPC1B SPCS1 PTCRA GPX1 FCER1G CALM2 CTSB CCDC50 FTH1 PTPRE HSP90B1 LILRB4 SCT MZB1 PHB1 PPP1R14B GZMB OST4 UCP2 RPL6 PLAC8 UNC93B1 OAZ1 HIGD1A VAMP8 PPIA PPIB SEC61G UGCG DNASE1L3 ATP5F1E TGFBI SERF2 SUB1 CD74 IRF8 MPEG1 CAPG HLA-DMA SNX3 TXN CNPY3 LRRC26 CLIC3 PLP2 NIBAN3 TPM2 CYB561A3 JAML CHCHD2 UBE2J1 LILRA4 CD68 LSP1 TMEM258 IL3RA CYBA HLA-DPB1 MYL12A COMMD6 ALOX5AP MYL6 BCL11A TCF4 PARK7 SELENOS SPIB NPC2 HLA-DRA SERPINF1 TAGLN2 RPS11 RNASE6 DERL3
